Paper: PMC9842679 (part 2 of 6)
Gene lists read by software from the paper's tables and supplementary files (Rummagene). Names were converted to human gene symbols, whatever the organism studied; row order is not kept.

Column: 41421_2022_490_MOESM9_ESM.xlsx-vEC-Gene
Caption: according to the changes in centrality, i.e., biological importance in the GRN (Supplementary Table **S8**)  Table S8
Genes (2058): A2M AAK1 AARSD1 ABCA4 ABCB1 ABCB4 ABCB9 ABCC1 ABCC2 ABCC4 ABCC5 ABCG1 ABHD13 ABHD14A ABHD3 ABLIM1 ABLIM3 ABR ABRACL ABTB1 ACACB ACAD11 ACADS ACADVL ACE ACKR1 ACSM3 ACSS2 ACTG1 ACTN1 ACTN2 ACTN4 ACTR3 ACTR8 ACVR2A ADAM19 ADAM22 ADAMTS6 ADAMTSL3 ADAP2 ADCY7 ADD1 ADGRA2 ADGRF5 ADGRG6 ADGRL1 ADGRL2 ADGRL4 ADI1 ADIPOR2 ADIRF ADORA2A ADRB2 AEBP1 AFAP1L1 AFAP1L2 AFDN AFF1 AGAP1 AGBL1 AGER AGPAT4 AGRN AHI1 AHNAK AHNAK2 AHR AIF1L AIM2 AK6 AKAP6 AKAP8L AKR1C2 AKR1C8 AKT3 ALDH1A2 ALDH8A1 ALDH9A1 ALKBH1 ALPK1 ALPL AMD1 AMPD3 ANAPC10 ANGPT2 ANK2 ANK3 ANKRD1 ANKRD11 ANKRD2 ANKRD29 ANKRD50 ANKS1A ANO10 ANO2 ANO7 ANXA3 AOPEP APBA1 APBB2 APEX1 APEX2 APH1A APLNR APLP2 APMAP APOL4 APOLD1 APP AQP1 ARAP3 ARHGAP10 ARHGAP18 ARHGAP26 ARHGAP29 ARHGAP31 ARHGAP4 ARHGAP5 ARHGAP8 ARHGEF12 ARHGEF17 ARHGEF18 ARHGEF26 ARHGEF28 ARHGEF3 ARHGEF37 ARHGEF7 ARIH1 ARK2C ARL15 ARL4A ARMC2 ARPC3 ARSG ARSJ ART1 ASAP3 ASCC3 ASF1A ASH1L ASIP ASTE1 ASXL3 ATAD1 ATL1 ATOH8 ATOSA ATP13A3 ATP1B1 ATP2A3 ATP2B1 ATP2B4 ATP5MJ ATP6V0B ATP8A1 ATP8B1 ATRAID ATRNL1 AUTS2 AVPR2 AZIN2 B2M B3GNT5 B4GALT1 BAALC BACH2 BAG2 BAIAP2 BANP BASP1 BBOF1 BBS2 BBX BCAS2 BCL2 BCL2L1 BCL2L14 BCL7B BCL9L BCR BDKRB2 BET1L BLMH BLOC1S6 BLTP3A BMERB1 BMP2K BMP6 BMPR2 BNC2 BOC BPTF BSG BTBD3 BTF3L4 BTG1 BTN3A1 BTNL8 BTNL9 BUD13 C16orf46 C1QTNF1 C1orf21 C2 C2orf92 C3 C3orf38 C5AR1 C5orf34 C8orf33 C8orf88 CA4 CA8 CABP1 CACNA1C CACNA2D1 CACNB2 CACTIN CADPS2 CALCOCO2 CALCRL CAMK2D CAMK4 CAMTA1 CAPN12 CAPN2 CAPRIN1 CAPRIN2 CAPS CARD8 CARMIL1 CARNMT1 CASZ1 CATSPERB CAV1 CAVIN3 CAVIN4 CBFA2T2 CBL CBR3 CC2D2B CCBE1 CCDC18 CCDC3 CCDC62 CCDC80 CCDC85A CCDC91 CCL2 CCND3 CCNQ CCNY CCNYL1 CCSER1 CCT7 CD109 CD200 CD300LG CD34 CD36 CD46 CD55 CD81 CD82 CD9 CD93 CD96 CDC14B CDC42BPA CDC42EP4 CDH11 CDH13 CDH2 CDH5 CDIN1 CDIPT CDK17 CDK19 CDK2 CDK2AP1 CDK5RAP3 CDK6 CDKN1C CDR2 CDS2 CDYL2 CEACAM1 CEBPD CELF2 CENPC CEP126 CEP170 CEP350 CEP85L CERK CERS6 CFAP161 CFH CFLAR CGGBP1 CGNL1 CGRRF1 CHD9 CHMP4C CHN1 CHORDC1 CHRM2 CHRM3 CHST11 CHST15 CHST9 CHSY1 CHSY3 CIB1 CIMAP1B CIRBP CLASRP CLCN3 CLDN11 CLDND1 CLEC2D CLEC4A CLEC7A CLIC5 CLIP2 CLMN CMC1 CMIP CMKLR1 CMTM8 CNBD2 CNN3 CNOT11 CNRIP1 COBLL1 COL11A2 COL14A1 COL15A1 COL1A1 COL3A1 COL4A1 COL4A2 COL4A3 COL4A4 COL8A1 COLEC10 COLGALT1 COLQ COMMD2 COPS6 CORO1B CORO2B CORO6 COX17 COX6A1 CPAMD8 CPXM2 CR1 CRADD CRCP CREB3L1 CRHBP CRIP1 CRISPLD1 CRK CRLF1 CRPPA CSDC2 CSF3R CSGALNACT1 CSMD1 CSNK1E CSPG4 CTBP1 CTBP2 CTDSP1 CTDSPL CTNNA3 CTNNAL1 CTNNBIP1 CTNND1 CTNND2 CTSS CTTNBP2 CUBN CUL3 CXCL12 CXCR4 CXXC5 CYB561 CYP1B1 CYP2U1 CYP4B1 CYP4F12 CYP4Z1 CYRIA CYSLTR1 CYTH3 DAB2IP DACH1 DACH2 DAD1 DAP DAPK1 DAPK2 DBN1 DCLK1 DDAH1 DDIT4 DDX21 DDX39B DDX42 DDX5 DEF6 DEK DENND11 DENND1A DENND2A DENND5A DEPDC4 DEPP1 DEPTOR DES DGKD DGKG DGKH DGKI DGLUCY DHFR DHH DHODH DHRS3 DHRS4L2 DHRS7 DHX33 DHX58 DHX9 DIAPH2 DICER1 DIO2 DIP2B DIS3 DISP1 DIXDC1 DLC1 DLGAP2 DLL1 DLL4 DMD DMTF1 DNAAF11 DNAAF4 DNAH9 DNAJA4 DNAJB4 DNAJC3 DNAJC6 DNASE1L1 DNASE1L3 DNM2 DNM3 DNMBP DNMT3A DOCK1 DOCK7 DOCK9 DOHH DOK7 DPH1 DPP4 DPP8 DPT DPYSL3 DSC2 DSCAML1 DTD1 DTNA DUSP1 DUSP19 DUSP8 DYM DYNC2I1 DYNLL1 DYNLL2 DYNLT2 DYNLT2B DYNLT5 DYRK1A DYRK3 DYRK4 DYSF E2F3 E2F4 E2F5 E2F7 ECE1 EDN1 EDNRB EEF1AKMT2 EEF1AKMT3 EEF2K EEIG1 EEPD1 EFCAB13 EFCAB14 EFCAB8 EFNA1 EFNA5 EFNB1 EFNB2 EFR3B EGFL7 EGFR EGLN1 EGR1 EHBP1L1 EID1 EIF1 EIF3H EIF4A3 EIF4EBP1 EIF4G2 EIF4H EIF5A2 EIF6 ELK3 ELK4 ELMO1 ELN ELOVL5 ELOVL7 ELP5 EMB EMCN EML1 EML4 ENC1 ENDOD1 ENG ENSA ENTPD1 ENTPD4 EPAS1 EPB41 EPB41L2 EPB41L3 EPB41L4A EPDR1 EPHA3 EPHB4 EPM2AIP1 EPN1 EPN2 EPS15L1 EPS8 ERAP1 ERBB2 ERBB4 ERC1 ERCC6L2 ERF ERMAP ERO1B ESRRG ESYT2 ETS1 ETS2 ETV3 EVA1A EVA1C EVC2 EWSR1 EXOC2 EXOC6 EXOC6B EXOSC8 EXPH5 EXT1 EXTL2 EXTL3 EYA3 EYA4 F8 FABP4 FABP5 FADS3 FAHD1 FAHD2B FAM120C FAM124B FAM171B FAM174B FAM174C FAM3C FAM53B FAM89A FANCD2 FAR2 FARP1 FASTK FASTKD4 FBLN2 FBN1 FBXL7 FBXO25 FCGRT FERMT2 FERRY3 FGD3 FGD4 FGD6 FGF1 FGF12 FGF14 FGF18 FGF2 FGR FHIT FHL2 FHOD3 FILIP1L FIS1 FIZ1 FKBP5 FKBP7 FLI1 FLNB FLOT2 FLRT2 FLT1 FMN1 FMNL2 FMO2 FN1 FNBP1L FNIP2 FOXC1 FOXJ3 FOXN3 FOXO3 FOXP1 FRG1 FRMD4A FRMD4B FRYL FTSJ1 FUT8 FXYD6 FYCO1 FYN FZD4 GAB1 GAB3 GABRB1 GABRP GADD45B GALNT18 GALNT2 GALNT8 GASK1A GATA3 GATA6 GATAD1 GBE1 GBX1 GCFC2 GCNT1 GCNT2 GCNT7 GDAP1L1 GDPD3 GEMIN5 GFOD1 GFUS GGCT GGT5 GIPC1 GIPC2 GIPC3 GIT2 GJA1 GJA4 GLCCI1 GLCE GLRX GLS GLYR1 GMDS GMPPA GNA14 GNA15 GNAI1 GNAQ GNB4 GNL2 GNLY GNPTAB GPC6 GPIHBP1 GPR158 GPR176 GPR180 GPRC5B GPX3 GRB14 GRID1 GRIP1 GRK2 GRK5 GRK6 GRPEL2 GRXCR2 GSG1L2 GSN GSTM4 GTPBP3 GYPC GYS1 H1-2 H2AC6 H2AZ1 H3-3B H4C3 HABP4 HAPLN3 HAPSTR1 HAX1 HBEGF HBP1 HDAC5 HDAC9 HDDC2 HDGFL3 HECTD3 HECW2 HEG1 HELLS HELZ HERC1 HERC4 HES4 HEY1 HEY2 HEYL HHATL HIC1 HIF3A HINT1 HINT2 HIP1 HIP1R HIPK2 HIRIP3 HIVEP1 HIVEP2 HIVEP3 HLA-A HLA-B HLA-C HLA-DRA HLA-E HLF HMBOX1 HMCN1 HMCN2 HNRNPA2B1 HNRNPH1 HNRNPU HOGA1 HOMER3 HOXA3 HOXB2 HOXB3 HPS1 HRAS HS3ST1 HS6ST1 HS6ST2 HS6ST3 HSF1 HSPA1A HSPA5 HSPB6 HSPG2 HUNK HYAL1 HYAL2 HYDIN HYKK IBTK ICAM2 ID1 ID3 IFI16 IFI27 IFNAR2 IFNGR1 IFT20 IFT74 IGF1 IGF1R IGFBP2 IGFBP3 IGFBP4 IGFBP5 IGSF22 IKBKB IKZF3 IL16 IL18BP IL1R1 IL1RAPL1 IL32 IL33 IL34 IL6ST IL7 ILF3 INHBB INMT INO80C INPP4B INPP5A INPP5D INTS12 INTS13 IP6K2 IQCJ-SCHIP1 IQSEC1 IRAG1 IRAK2 IRAK3 IRF3 IRF7 ISCA1 ISLR ISYNA1 ITGA1 ITGA10 ITGA2 ITGA3 ITGA5 ITGA6 ITGAX ITGB1BP1 ITGB3 ITGB4 ITGB5 ITM2B ITPK1 ITPKB ITPKC ITPR1 ITPRID2 ITSN2 JAG1 JAG2 JAK1 JAKMIP3 JAM2 JAZF1 JCAD JMJD4 JMJD8 JPH1 JPT1 JRKL JUP KALRN KANK3 KANSL1L KAT6A KATNAL1 KAZALD1 KBTBD4 KCNB1 KCNC4 KCNH4 KCNIP4 KCNJ3 KCNK2 KCNK6 KCNMA1 KCNN2 KCNN3 KCNQ1 KCNQ5 KCNS3 KCNT2 KCTD10 KCTD20 KDM1A KDM4B KDM6A KDM7A KDR KIAA1217 KIF13B KIF15 KIF17 KIF1B KIF26B KIFC3 KIT KITLG KLF10 KLF15 KLF8 KLF9 KLHL24 KLHL32 KLHL36 KLHL4 KLHL5 KMT5A KPNA5 KPNA6 KPTN KRT8 LAMA2 LAMA3 LAMA4 LAMA5 LAMB1 LBH LBHD1 LCOR LCORL LCP1 LCP2 LDB3 LDLR LDLRAD4 LEF1 LENG8 LETMD1 LFNG LGALS3 LGI4 LHFPL5 LHX6 LIFR LIMA1 LIME1 LIMS2 LMO2 LMTK1 LMX1B LNX1 LOXHD1 LOXL2 LPAR6 LPCAT2 LPCAT4 LPIN2 LPL LPP LRCH1 LRFN3 LRMDA LRP6 LRRC2 LRRC32 LRRC3B LRRC58 LRRC7 LRRC74A LRRC75A LRRC8A LRRFIP1 LRRTM3 LSAMP LSMEM1 LSS LTBP4 LTC4S LUM LURAP1L LXN LYPD5 LYST MACROD2 MAF MALL MALT1 MAML2 MAML3 MAMLD1 MAN1A1 MAN1A2 MAN2B2 MAOA MAP2K4 MAP3K14 MAP3K4 MAP3K6 MAP3K7CL MAP4 MAP4K1 MAP4K3 MAPK10 MAPK12 MAPK1IP1L MAPK8 MAPKAPK2 MAPKAPK3 MAPKAPK5 MARCHF11 MARCHF3 MARCKS MARK4 MASP1 MAST4 MASTL MAVS MAZ MB21D2 MBD5 MBNL1 MBTPS2 MCC MCF2L MCL1 MCM6 MCPH1 MCTP1 MCTP2 MCUB MDFIC MDM4 MECOM MED1 MED13L MED14 MED19 MED21 MED25 MED27 MED8 MEDAG MEF2A MEF2C MEIS2 MEOX1 MERTK MET METTL27 MFAP1 MFSD1 MFSD6 MGAT4A MGLL MICU3 MIER1 MIF MINDY4 MITD1 MITF MLIP MLLT3 MLPH MMACHC MMP28 MNT MOB3B MOCOS MORN4 MOSPD3 MPG MPRIP MRAS MRC1 MROH7 MRRF MRTFA MRTFB MSR1 MSRA MST1R MSX1 MT-ATP6 MT-CO3 MT-CYB MT-ND1 MTA2 MTCL2 MTMR9 MTRES1 MTSS1 MTURN MUSK MVD MXD4 MXI1 MXRA5 MYADM MYBPC3 MYC MYDGF MYEF2 MYH7 MYH7B MYL7 MYO10 MYO1B MYO6 MYO9B MYOCD MYOF MYOM1 MYOM2 MYOZ3 MZT1 NAA60 NAAA NAALADL2 NAB2 NADK2 NAIP NALF1 NAMPT NAPRT NARS2 NAV1 NAXD NBDY NBL1 NBPF11 NBPF15 NCALD NCAM1 NCF2 NCK2 NCKAP1 NCOA3 NCOR2 NDNF NDUFA1 NDUFB6 NEBL NECTIN3 NEDD4L NEGR1 NEK5 NEK7 NELFCD NELFE NEO1 NETO2 NEURL1B NEURL4 NFASC NFAT5 NFE2L3 NFIA NFIB NFKBIA NFYA NGRN NHERF2 NHS NHSL3 NID2 NIF3L1 NIP7 NIPA2 NKAP NLGN1 NLGN4Y NLK NLRC5 NME7 NME9 NMNAT2 NNMT NOL12 NOL3 NOP53 NOS1AP NOSTRIN NOTCH1 NOTCH4 NOVA2 NOX4 NPAS2 NPIPB15 NPIPB5 NPL NPNT NPRL3 NPTN NR2F2 NR3C1 NR5A2 NRARP NRDC NREP NRG1 NRP1 NRP2 NRSN2 NSL1 NT5C2 NT5C3B NT5M NTF3 NTRK2 NUCB2 NUDT19 NUDT4 NUP210 NUP210L NXN OAZ2 OBSL1 OCLN ODF2L OGDH OGG1 OLFM1 OPN5 OR51E1 ORAI1 OSMR OST4 OXR1 P2RY12 P2RY6 P2RY8 P3H2 P4HA1 P4HA2 PABPC1 PAK4 PALD1 PALLD PALM2AKAP2 PAM PAN3 PAPOLA PAPSS2 PARD3 PARP9 PARVA PATZ1 PAWR PBLD PBX1 PBX2 PBX3 PC PCBP4 PCDH12 PCDH17 PCDH7 PCDH9 PCED1A PCF11 PCNX1 PCNX2 PCSK5 PCSK7 PDCD7 PDE10A PDE1C PDE2A PDE3A PDE4B PDE4D PDE4DIP PDGFB PDGFD PDIA5 PDLIM1 PDLIM4 PDLIM5 PDPR PDZD2 PEAK1 PELI1 PFKFB4 PGBD4 PGGT1B PGK1 PGM5 PHACTR2 PHACTR3 PHF1 PHF20L1 PHF23 PHF6 PHLDB2 PHLPP1 PHYHD1 PI4KB PIAS3 PICALM PID1 PIGP PIGU PIK3C2A PIK3C2B PIK3R2 PIK3R3 PIK3R6 PIP4P2 PITPNC1 PITPNM2 PIWIL2 PJA2 PKD1L1 PKIA PKIB PKNOX2 PKP2 PLA2G10 PLA2G4B PLAG1 PLAGL1 PLAT PLCB1 PLCB4 PLCD1 PLCE1 PLCG2 PLCL1 PLCL2 PLD1 PLEKHA7 PLEKHF2 PLEKHG2 PLLP PLPP3 PLPP5 PLS3 PLSCR1 PLSCR4 PLVAP PLXDC2 PLXNA1 PLXNA2 PLXNA3 PLXNC1 PNMT PNPLA4 PNRC2 POC1A POFUT3 POLDIP3 POLR1E POLR1F POLR2L POLR3C POLR3F POM121C POMP POT1 POU6F1 PPA1 PPARA PPARG PPFIBP1 PPIL6 PPM1E PPM1F PPM1H PPM1L PPP1CB PPP1R14C PPP1R16B PPP1R2 PPP2R2A PPP2R5A PPP3CA PPP3CC PPP6R2 PRAG1 PRCP PRDM1 PRDM16 PRDM2 PRDX5 PRELID2 PREX1 PRICKLE2 PRKAB1 PRKACB PRKAR1B PRKAR2B PRKCE PRKCH PRKD1 PRKG1 PRKX PRMT2 PROM1 PROSER2 PRPS1 PRPSAP1 PRR12 PRR16 PRR5L PRRC2C PRRX1 PRSS23 PRSS48 PRTG PRX PSD3 PSIP1 PSMB9 PSMD14 PSME4 PSORS1C1 PSTPIP2 PTAFR PTGER4 PTGFRN PTGIS PTMA PTMS PTP4A3 PTPN14 PTPN18 PTPN20 PTPN4 PTPN5 PTPRC PTPRE PTPRG PTPRM PTPRU PTRH2 PUS3 PXDN PXDNL PXN PYCR2 PYURF QKI QRICH1 RAB11FIP3 RAB12 RAB5C RAB7B RAB8B RABGAP1L RAD21 RAI1 RAI14 RALB RALGDS RAMP2 RAMP3 RANBP17 RANBP9 RAP1GAP2 RAP1GDS1 RAPGEF1 RAPGEF2 RAPGEF3 RAPGEF4 RAPGEF5 RARB RASA4B RASAL2 RASGEF1B RASGRP1 RASGRP2 RASGRP3 RASIP1 RASSF4 RASSF8 RBBP8 RBFOX2 RBFOX3 RBM12B RBM20 RBM25 RBMS2 RBMS3 RBP7 RBPMS RC3H1 RCAN1 RCAN3 RCBTB2 RCOR1 RCSD1 RDH10 RDX RECQL5 RERG RETREG1 REV3L RFC5 RFLNB RFT1 RFTN1 RFX3 RFX8 RFXAP RGCC RGL1 RGMB RGN RGS19 RGS3 RGS6 RHBDF2 RHOA RIC3 RIN2 RMND1 RNASEH2C RNASEL RNF115 RNF125 RNF144A RNF144B RNF150 RNF2 RNF216 RNF6 RNF8 ROBO1 ROBO4 ROR1 ROR2 RORA RPH3A RSRC1 RTCA RTN4RL1 RTRAF RUNX1 RUNX1T1 RUNX2 RUSF1 RYR2 S100A4 S100A6 SACK1B SAMD1 SAMD12 SAMD5 SAR1A SASS6 SAT1 SAXO2 SBF2 SBNO2 SCARB1 SCARF2 SCD5 SCMH1 SCN8A SCN9A SCNM1 SCNN1D SCRN1 SDCBP SEC14L1 SECISBP2L SELENOM SELENOT SELENOW SELP SEM1 SEMA3C SEMA3D SEMA3G SEMA4D SEMA5B SEMA6A SEMA6C SENP7 SEPHS2 SEPTIN6 SEPTIN9 SERINC1 SERPINE1 SERTAD3 SETBP1 SF1 SF3B4 SFPQ SGCD SGIP1 SGK1 SH2B2 SH3BP2 SH3BP4 SH3GLB1 SH3KBP1 SH3PXD2A SH3PXD2B SH3RF2 SH3RF3 SHANK3 SHOC1 SHOC2 SHROOM2 SIDT1 SIGLEC11 SIMC1 SIPA1L1 SIPA1L2 SIRAL2 SIRPA SKAP2 SKIL SLC14A1 SLC18A2 SLC18B1 SLC1A1 SLC1A3 SLC22A23 SLC25A21 SLC25A26 SLC25A28 SLC25A29 SLC25A4 SLC27A3 SLC27A6 SLC2A11 SLC35E4 SLC36A4 SLC38A7 SLC39A8 SLC41A3 SLC44A2 SLC45A4 SLC52A2 SLC60A1 SLC8A1 SLC9B1 SLC9C1 SLCO2A1 SLCO3A1 SLCO4A1 SLF2 SLIT3 SLMAP SMAD1 SMAD6 SMAD9 SMAGP SMCR8 SMIM29 SMOC2 SMOX SMPD4 SMPX SMTN SMURF1 SMYD1 SNCAIP SNRK SNRNP48 SNRPB SNTB1 SNTB2 SNTG2 SNX31 SOCS3 SORBS1 SORBS2 SORBS3 SOX13 SOX17 SOX6 SOX7 SP3 SPAAR SPARC SPARCL1 SPATS2 SPC25 SPECC1 SPEF2 SPINK5 SPNS2 SPOUT1 SPRED1 SPRED2 SPTAN1 SPTBN1 SPTLC3 SREBF2 SRF SRGAP2 SRGAP2B SRGAP2C SRGN SRM SRPK2 SRSF1 SRSF12 SSC5D SSR2 ST3GAL1 ST3GAL5 ST3GAL6 ST6GALNAC3 ST6GALNAC6 ST8SIA4 STAT1 STC1 STEAP2 STIM2 STK10 STK17B STK25 STON1-GTF2A1L STOX2 STRN3 STT3B STX3 STXBP3 STXBP6 STYX SUB1 SUDS3 SULF1 SULF2 SULT1C2 SUN2 SUSD4 SYCP2L SYNE1 SYNE2 SYNJ2 SYNPO2 SYT15 SYTL1 SYVN1 TAB3 TACC1 TACC3 TACO1 TAF13 TAF1C TAF2 TAF3 TAFA1 TAFA5 TANC1 TBC1D2 TBC1D22A TBC1D9 TBCD TBX20 TC2N TCAF2 TCEA2 TCF12 TCF15 TCF25 TCF4 TCF7 TCIM TCIRG1 TDRD1 TDRD6 TDRD9 TDRP TECRL TEN1 TENM3 TET2 TET3 TEX30 TFDP1 TFPI TG TGFA TGFBI TGFBR1 TGFBR2 TGFBR3 TGM2 THAP1 THAP3 THBD THOC7 THRB THSD7A TIA1 TIGD7 TIMCC TIMM13 TIMP2 TIMP3 TIPE1 TIPRL TJP1 TLL1 TLN2 TLR3 TLR4 TM4SF1 TM6SF1 TM9SF2 TMC7 TMEM109 TMEM117 TMEM132B TMEM132C TMEM150C TMEM163 TMEM176B TMEM178A TMEM184C TMEM204 TMEM209 TMEM273 TMEM38B TMEM43 TMEM63A TMEM64 TMEM65 TMEM88 TMEM91 TMSB10 TMSB4X TMTC1 TMTC2 TNC TNFRSF1B TNFRSF25 TNFRSF4 TNFSF13B TNIK TNNI3K TNNT2 TNNT3 TNRC6B TNRC6C TNS1 TNS2 TNS3 TNXB TOGARAM2 TOM1L2 TOP3A TOX2 TOX4 TP63 TPM1 TPMT TPO TPST1 TRABD2B TRAF1 TRAF3 TRAF7 TRAPPC6A TRDMT1 TRDN TRIM11 TRIM13 TRIM16 TRIM2 TRIM23 TRIM54 TRIM56 TRIM66 TRIM9 TRMT1 TRMT10C TRPM4 TRPS1 TSC22D2 TSEN54 TSHZ2 TSNAX TSPAN12 TSPAN13 TSPAN15 TSPAN2 TSPAN32 TSPYL5 TSR3 TTC13 TTC19 TTC39A TTC7A TTN TUBGCP3 TUSC3 TUT4 TXNIP UACA UBA5 UBB UBC UBE2E2 UBE2I UBE2K UBN1 UBQLN4 UCK2 ULK4 UNC13B UNC5B UNG UNKL UPK2 USP19 USP28 USP47 USP53 USP9X UTP14A UTP15 UTRN VARS2 VASH1 VCAM1 VCAN VEGFC VIM VIP VRK3 VWC2 VWF WAC WARS1 WASF2 WDR26 WDR27 WDR37 WDR7 WFDC1 WFS1 WIPF1 WLS WNK1 WNK3 WNT9B WSB1 WT1 XG XPO4 YES1 YIPF4 YKT6 YTHDF1 YTHDF2 YTHDF3 YWHAH YWHAZ ZBED3 ZBED5 ZBTB1 ZBTB11 ZBTB16 ZBTB20 ZBTB25 ZBTB35 ZBTB39 ZBTB45 ZBTB46 ZBTB5 ZBTB7C ZBTB8A ZC3H15 ZDHHC14 ZDHHC16 ZEB2 ZER1 ZFHX3 ZFP36L1 ZFP36L2 ZFPM2 ZFTA ZFY ZFYVE16 ZHX1 ZHX2 ZHX3 ZKSCAN1 ZMAT4 ZMIZ1 ZMYND10 ZMYND11 ZMYND8 ZNF101 ZNF132 ZNF148 ZNF155 ZNF160 ZNF177 ZNF202 ZNF211 ZNF250 ZNF280C ZNF286A ZNF3 ZNF304 ZNF329 ZNF334 ZNF341 ZNF343 ZNF366 ZNF367 ZNF385D ZNF395 ZNF404 ZNF423 ZNF431 ZNF461 ZNF507 ZNF519 ZNF521 ZNF532 ZNF536 ZNF547 ZNF550 ZNF562 ZNF571 ZNF595 ZNF608 ZNF609 ZNF611 ZNF620 ZNF621 ZNF624 ZNF627 ZNF638 ZNF639 ZNF644 ZNF653 ZNF654 ZNF655 ZNF664 ZNF667 ZNF671 ZNF687 ZNF689 ZNF692 ZNF704 ZNF714 ZNF726 ZNF74 ZNF750 ZNF770 ZNF772 ZNF780B ZNF791 ZNF792 ZNF804A ZNF845 ZNF879 ZNF880 ZNF888 ZSCAN18

Column: 41421_2022_490_MOESM9_ESM.xlsx-Macrophage-Gene
Caption: according to the changes in centrality, i.e., biological importance in the GRN (Supplementary Table **S8**)  Table S8
Genes (1533): A2M AAK1 AATF ABCA1 ABCA10 ABCA9 ABCB4 ABCC1 ABCC5 ABI3 ABLIM1 ABR ABTB3 ACER3 ACSL1 ACSM3 ACSM5 ACSS1 ACTB ACTN1 ACTR3 ADAM19 ADAM23 ADAM28 ADAMTS9 ADAP2 ADARB1 ADCY4 ADGRB3 ADGRE2 ADGRL4 ADRM1 AFF1 AGFG1 AHI1 AHNAK AIM2 AK3 AK9 AKAP3 AKAP6 AKNA AKR1B1 ALCAM ALDH1A1 ALOX15B ALOX5 ALPK2 ALS2CL AMDHD2 AMPH ANAPC16 ANKRD44 ANO2 ANPEP ANXA2 AP2A2 AP2M1 AP5Z1 APAF1 APBA1 APBB1IP APOLD1 APP APPL2 APTX ARAP3 ARB2A ARFGEF3 ARHGAP11B ARHGAP17 ARHGAP18 ARHGAP22 ARHGAP26 ARHGAP4 ARHGAP44 ARHGAP9 ARHGEF10L ARID2 ARL1 ARL6 ARL6IP1 ARMC2 ARPC3 ARRDC2 ARSG ASAH1 ASAP3 ASB2 ASCC2 ASCC3 ASPH ASPN ASTN2 ASXL3 ATAD2B ATF7 ATF7IP ATF7IP2 ATG16L2 ATG7 ATP1A1 ATP2A2 ATP2A3 ATP2B1 ATP8B1 ATP8B2 ATP9B ATRNL1 ATXN1 AXL AZIN2 B3GNT5 B4GALT6 BAIAP2 BANK1 BASP1 BATF3 BBS7 BCAT1 BCDIN3D BCL11A BCL11B BCL2 BCL2L1 BCL3 BCL6 BGN BICC1 BKGD BLVRA BLVRB BNC2 BNIP3L BPHL BRCA2 BRD4 BTBD2 C10orf71 C12orf42 C12orf75 C14orf180 C5AR1 C5orf24 C7 C9 C9orf72 CA8 CABLES1 CACNA1C CACNB2 CACYBP CADM1 CADPS CADPS2 CALD1 CAMK1D CAMK2D CAMKK1 CAND1 CAP1 CAPG CAPN2 CAPZB CASP1 CASS4 CASZ1 CAV1 CBFA2T3 CBX1 CCDC102B CCDC117 CCDC141 CCDC152 CCDC191 CCDC200 CCDC40 CCDC57 CCDC85A CCDC97 CCHCR1 CCND2 CCND3 CCR2 CCSAP CCSER1 CD109 CD163 CD163L1 CD1C CD1D CD209 CD244 CD28 CD2AP CD300E CD300LF CD302 CD34 CD36 CD38 CD46 CD48 CD58 CD6 CD63 CD74 CD93 CDC42 CDC42BPA CDC42EP3 CDCP1 CDH13 CDH2 CDH23 CDIN1 CDK14 CDK6 CDKAL1 CDR2 CDR2L CELF2 CELF4 CENPK CEP112 CEP131 CEP72 CEP78 CEP85L CERK CERS6 CFD CFP CHCHD6 CHD3 CHD4 CHD9 CHEK2 CHI3L2 CHID1 CHKA CHPT1 CHRM2 CHST12 CHST3 CIDEB CIITA CIRBP CITED2 CKLF CLEC10A CLEC1A CLEC5A CLEC7A CLEC9A CLIC5 CLINT1 CLMP CLN6 CLN8 CLSTN1 CLTC CMKLR1 CMTM1 CMTM6 CMYA5 CNTNAP2 COL1A1 COL3A1 COL4A2 COL6A2 COL6A3 COL9A2 COLEC12 COLGALT1 COMMD1 CORIN CORO1A COTL1 COX17 CPD CPE CPEB1 CPEB4 CPM CPNE4 CREB5 CREM CRTC1 CRYBG1 CRYL1 CSF1R CSGALNACT1 CSNK1E CSTA CSTPP1 CTBP2 CTNNA3 CTNNB1 CTNND2 CTSH CTSL CTTNBP2 CUL1 CUX1 CX3CR1 CXADR CXCL12 CYRIB CYTH1 CYTIP CYYR1 DAAM2 DAB2 DACH1 DAGLB DAPK1 DCAF8 DCLK2 DDX5 DDX59 DEDD2 DEF6 DEK DENND1B DENND4C DEPTOR DERA DGCR8 DGKE DGKI DGLUCY DHFR DHRS1 DHRSX DIAPH1 DIAPH2 DIP2B DIP2C DIPK1A DIPK2B DISP1 DIXDC1 DKK3 DLC1 DLGAP2 DMD DMGDH DNAAF9 DNAH3 DNAI4 DNAJA1 DNASE1L1 DNM1 DNMT1 DOCK10 DOCK11 DOCK3 DOCK5 DOCK8 DPY19L1 DPYD DUSP16 DYNC2I1 DYSF DZIP1L E2F5 EBF2 EDA EDIL3 EED EEF2K EEPD1 EFNA5 EFR3B EGFLAM EHMT2 EIF2B5 ELAPOR2 ELF4 ELK3 ELL ELMO1 EMC10 EMCN EML4 EMP1 ENPP2 ENTPD1 EPB41 EPB41L1 EPB41L3 EPDR1 EPHA3 EPN1 EPS15 EPS8 ERBB4 ERCC4 ERG ERO1B ESR1 ESRRG ETS1 ETV6 EVA1C EVC EXTL3 EZH2 F13A1 FAAH2 FABP3 FABP5 FAH FAM107A FAM117B FAM120A FAM13A FAM149B1 FAM168A FAM174B FAM177A1 FAM20A FAM50A FAM53A FAM53B FAM81A FANK1 FASTK FBN1 FBN2 FBXW7 FCER1A FCER2 FCGBP FCGRT FCHO1 FCHO2 FCN1 FGD2 FGF12 FGF13 FGF18 FGFR1 FGL2 FGR FHAD1 FHIP1A FHIT FHL2 FHOD3 FIGNL1 FKBP5 FLII FLNA FLT3 FLVCR1 FLYWCH1 FMN1 FMNL1 FN1 FNIP2 FOCAD FOLR2 FOS FOXN2 FOXN3 FOXO3 FREM1 FRK FRMD3 FRMD4A FRMD4B FRMD6 FTH1 FUBP3 FUCA1 FXYD5 FYN FZD2 GAA GABBR1 GABRA4 GABRB1 GALNTL6 GAPT GAS6 GATA4 GBX1 GCH1 GCLC GCNT2 GDPD5 GGNBP2 GIMAP5 GIN1 GJC1 GLB1L GLDN GLIPR2 GLIS3 GLYATL1 GMNN GNAO1 GNAQ GNG2 GNL3L GNPTG GOLGA4 GOLIM4 GORAB GPAT3 GPATCH2L GPC5 GPC6 GPHRA GPR108 GPR65 GPRIN3 GPS1 GPSM2 GRAMD2B GRIN2A GRXCR2 GSAP GSK3B GTF3C4 GTPBP2 GUCY1A1 GUF1 GULP1 GYPC GZF1 HACD1 HAUS6 HCLS1 HDAC4 HDAC9 HEATR3 HECTD4 HECW2 HEXA HGSNAT HHATL HIF1A HIF3A HIPK2 HIRA HIVEP1 HIVEP2 HK2 HLA-C HLA-DMB HLA-DOA HLA-DPA1 HLA-DPB1 HLA-DQA1 HLA-DQA2 HLA-DQB1 HLA-DQB2 HLA-DRA HLA-DRB1 HLA-DRB5 HMBOX1 HMCN1 HMG20B HNMT HNRNPU HOMER1 HP1BP3 HPGDS HPN HRH1 HS3ST2 HS6ST3 HSD17B14 HSF4 HSPA12A HSPA8 HSPB7 IDH2 IER2 IER5 IFI30 IFNGR1 IFT74 IGF1 IGF2BP2 IGFBP4 IGFBP7 IKBKE IKZF3 IL12RB2 IL13RA1 IL17RA IL18R1 IL1R1 IL1R2 IL1RAPL1 IL2RA IL6ST ILF3 IMPA2 ING5 INSR IPCEF1 IPMK IQGAP2 IRAK3 IRF4 IRS2 ISCU ITFG1 ITGA1 ITGA10 ITGA4 ITGAD ITGAL ITGAV ITGAX ITGB2 ITGB5 ITPK1 ITPKC ITPR1 ITPR2 ITPRID2 ITSN1 JAG1 JAK1 JAK3 JAKMIP2 JAML JAZF1 JUNB KANK2 KAT6A KATNAL1 KATNAL2 KBTBD12 KCNAB2 KCNE1 KCNJ5 KCNK6 KCNMA1 KCNMB1 KCNN3 KCNN4 KCTD10 KCTD15 KCTD20 KHDRBS2 KIAA0930 KIAA1217 KIAA1755 KIF1B KIF21A KIF26B KLF6 KLF7 KLHL13 KLHL24 KLHL25 KLHL31 KLHL32 KLHL5 KLRK1 LAMA2 LAPTM5 LARGE1 LARP1 LARP4B LAT2 LBX2 LCK LCP1 LCP2 LDB2 LDB3 LDLRAD4 LEMD3 LENG8 LGI2 LGMN LHFPL6 LILRB3 LILRB5 LIMD1 LIME1 LINC02798 LMCD1 LMF2 LMO2 LMO7 LNX1 LPAR1 LPCAT2 LPIN1 LPIN3 LRP1 LRP12 LRP2BP LRRC23 LRRC8C LRRFIP1 LRRK2 LRRTM3 LRRTM4 LSM7 LSP1 LTBP1 LY75 LY96 LYL1 LYRM1 LYST LYVE1 LYZ MACC1 MACIR MACROH2A1 MAF MAGI1 MAGI2 MAMDC2 MAN1A1 MAP2K7 MAP3K1 MAP3K13 MAP3K3 MAP3K6 MAP4 MAPK10 MARCKS MAST4 MAVS MB21D2 MBNL1 MBOAT2 MBTD1 MC1R MCF2L MCMDC2 MCOLN1 MCOLN2 MDFIC MDH1 MDM2 MDM4 ME1 MECOM MECP2 MED26 MEF2A MEF2C MEIKIN MEIS1 MERTK METAP1D METRNL MFHAS1 MGAT1 MGAT4A MGAT4C MGAT5 MGP MGST2 MIA MIA2 MICAL1 MICAL2 MICAL3 MIER3 MITF MKNK1 MLIP MMD2 MNDA MOB3A MON1B MPDZ MPPED2 MPV17 MRC1 MS4A4A MS4A4E MS4A6A MSL3 MSMO1 MSN MSR1 MT-ATP8 MT-ND6 MTCL2 MTDH MTMR4 MTRF1L MTSS1 MTUS2 MTX1 MUC6 MUS81 MXD4 MXI1 MYBL1 MYBPC3 MYEF2 MYH14 MYH9 MYL4 MYLK MYNN MYO18A MYO1D MYO5A MYOCD MYOF MYRIP MZF1 NAIP NAP1L1 NAV1 NAV2 NBDY NBPF1 NCALD NCAM1 NCF2 NCKAP1 NCOA3 NCOA4 NCOR2 NDE1 NDUFA5 NDUFAF2 NEBL NEDD8 NEDD9 NEIL1 NEMP2 NEO1 NET1 NETO2 NEURL1B NFAT5 NFATC1 NFIA NFIB NFIC NFKB2 NHERF1 NHS NHSL1 NHSL2 NIBAN1 NIBAN2 NINJ1 NLGN1 NLRC5 NLRP3 NMNAT2 NNT NOC3L NOD2 NOL3 NOTCH4 NPAS3 NPIPB4 NPL NPM1 NR3C2 NRAP NRG1 NRGN NRP1 NRP2 NRXN3 NT5DC3 NUAK2 NUBP1 NUDT12 NUDT16 NUDT4 NUMB NUP210 NUPR1 OGFRL1 OLFML2B OPRM1 OSBPL1A OSBPL9 OSCAR OSMR OSTF1 OTUD6B OTUD7B OVOL2 P2RX1 P2RY10 P2RY12 PABPC1L PABPN1 PACS2 PALD1 PALLD PALM2AKAP2 PAM PAMR1 PAPOLA PARD6B PARL PARP10 PARVB PARVG PBRM1 PBX1 PBX2 PBX3 PCBP3 PCDH11X PCDH12 PCDH7 PCDH9 PCED1B PCMTD2 PCNX1 PCNX2 PCNX3 PDE11A PDE1C PDE3A PDE3B PDE4D PDGFB PDGFC PDGFD PDGFRB PDK4 PDLIM5 PDPK1 PDPR PDS5A PDXK PDZRN3 PEAK1 PECAM1 PEPD PER3 PES1 PFKP PGAM2 PGBD1 PHACTR2 PHACTR4 PHC2 PHF11 PHF14 PHF19 PHF21A PHLDB2 PICALM PIGL PIK3AP1 PIK3C2A PIK3IP1 PIK3R3 PIK3R5 PKD1 PKDCC PKIG PKNOX2 PLA2G4C PLAUR PLB1 PLCB1 PLCG2 PLCL1 PLCXD3 PLD1 PLD4 PLEK2 PLEKHA1 PLEKHA2 PLEKHA4 PLEKHA7 PLEKHG1 PLEKHG5 PLEKHM2 PLEKHO1 PLEKHO2 PLIN5 PLOD2 PLPP3 PLSCR1 PLTP PLXDC2 PLXNC1 PLXND1 PMP22 PON3 POP5 PPARGC1B PPFIBP2 PPP1R12A PPP1R12B PPP1R14C PPP1R16B PPP1R1C PPP1R3A PPP1R3F PPP2R1B PPP3R1 PPP4R3B PRAM1 PRDM1 PRICKLE1 PRICKLE2 PRKAA2 PRKAG2 PRKCA PRKCE PRKCH PRKG1 PRKN PRKRIP1 PROCR PRPF38B PRR3 PRRX1 PRTFDC1 PSD3 PSMB1 PSTPIP2 PTBP2 PTEN PTGER3 PTGFRN PTGIR PTGS1 PTMA PTPN12 PTPN18 PTPN2 PTPN22 PTPN4 PTPRC PTPRD PTPRE PTPRK PTPRM QKI QRICH1 QRICH2 R3HDM1 RAB11FIP1 RAB11FIP4 RAB27A RAB31 RAB37 RAB8B RABGAP1 RABGAP1L RALYL RANBP9 RAP1GAP2 RAPGEF2 RAPGEF4 RASAL3 RASGRF2 RASSF1 RASSF4 RAVER2 RB1 RBM12B RBM20 RBM24 RBM25 RBM47 RBMS1 RBPJ RCAN1 RCAN2 RCAN3 RCC2 RCN3 RCSD1 RENBP RERE RERG RESF1 RFC3 RGCC RGL1 RGN RGS14 RGS6 RGS7BP RHBDD1 RHBDF2 RHOA RHOBTB3 RHOU RIN3 RNASE1 RNASEH2B RNF13 RNF130 RNF150 RNF168 RNF180 RNF187 RNF212B RNF213 ROR2 RPH3AL RTN1 RUNX1 RUNX1T1 RUNX2 RYR1 RYR2 S100A10 S100A4 S100A6 S100Z SACS SAE1 SAMD1 SAMHD1 SAMSN1 SAP130 SAT1 SBF2 SC5D SCAF11 SCAMP2 SCAMP5 SCARB1 SCML2 SCN1B SCN9A SCRN1 SDC3 SDCCAG8 SEC11A SEL1L3 SELENOP SELENOS SEMA3A SEMA3C SEMA5A SEPTIN6 SERPINB6 SERPINE2 SERPINF2 SESN1 SETDB2 SETX SF3B6 SFMBT2 SFRP1 SFSWAP SFXN2 SGCE SGIP1 SGMS1 SGMS2 SH2D3C SH3BP4 SH3PXD2A SH3PXD2B SHMT1 SIGLEC1 SIGLEC11 SIK3 SIN3A SIPA1L1 SIRAL2 SKA2 SKIC2 SKIL SLA SLAMF7 SLC11A1 SLC12A7 SLC13A4 SLC16A2 SLC16A3 SLC18B1 SLC1A3 SLC22A15 SLC22A23 SLC24A3 SLC25A46 SLC2A13 SLC2A3 SLC2A6 SLC2A9 SLC31A2 SLC35F1 SLC37A2 SLC38A10 SLC38A6 SLC39A10 SLC39A8 SLC40A1 SLC44A5 SLC45A4 SLC46A2 SLC4A4 SLC6A6 SLC7A8 SLC8A1 SLC9A7 SLC9A9 SLCO2B1 SLCO5A1 SLIT3 SMAD1 SMAD3 SMAD7 SMAP2 SMARCA1 SMARCA5 SMCO4 SMG5 SMPD3 SMPDL3A SMURF1 SNAPIN SNTB1 SNX20 SNX24 SNX6 SNX7 SNX8 SNX9 SOBP SOCS2 SON SORBS1 SORBS2 SORBS3 SORL1 SORT1 SOX4 SOX5 SOX6 SP140 SP140L SPAAR SPARC SPATC1 SPATS2L SPG7 SPHKAP SPICE1 SPIDR SPIN1 SPIN3 SPIRE1 SPNS3 SPOCK3 SPON1 SPOUT1 SPRYD3 SPTLC2 SPTLC3 SRGAP1 SRGAP2 SRGAP2B SRGN SRPK2 SRPRA SRSF4 SRSF7 SSBP2 SSBP3 SSH2 ST18 ST3GAL4 STAB1 STARD13 STARD9 STAT5A STK11 STK38L STK39 STON2 STX16 STX7 SUFU SULF2 SUMO1 SUPT3H SUSD6 SV2B SVIL SYCP2L SYDE1 SYK SYN3 SYNPO2 SYPL1 SYT11 SYT17 TADA2B TANC1 TANGO6 TBC1D10A TBC1D10C TBC1D12 TBC1D14 TBC1D16 TBC1D4 TBC1D5 TBL1X TBX1 TBX20 TBXAS1 TCF12 TCF25 TCF4 TCHP TCN2 TCP1 TEAD1 TEC TECRL TES TESC TET1 TET3 TFCP2L1 TGFBR2 THAP7 THEMIS2 THRB TIAM1 TIFAB TIMM10B TIMP2 TINF2 TIPE3 TJP2 TLE3 TLE4 TLE5 TLR2 TLR4 TLR7 TM2D2 TMCC1 TMCO1 TMEM117 TMEM131L TMEM154 TMEM163 TMEM165 TMEM169 TMEM250 TMEM259 TMEM38B TMEM51 TMEM63A TMEM65 TMPO TMSB10 TMT1A TNC TNFAIP2 TNFRSF11A TNFRSF19 TNFRSF21 TNFRSF25 TNFSF15 TNIK TNNI3K TNNT2 TNS1 TNS3 TOMM70 TOP6BL TOR1AIP1 TOR1AIP2 TOX TP53BP1 TP53INP1 TP63 TPCN1 TPK1 TPM1 TPM4 TPRG1 TRABD2A TRADD TRAF1 TRAF3IP3 TRAK1 TRAPPC6B TRERF1 TRIM14 TRIO TRIQK TRMT11 TSC22D1 TSN TSPAN14 TSPAN32 TTC28 TTC3 TTC39C TTLL4 TUT4 TXNDC5 U2AF2 UBE2E3 UBE2I UBE2K UBE2Q1 UBR3 UBXN11 UBXN7 UCK2 UGGT1 UGP2 UNC93B1 UQCRQ USP15 USP21 USP28 USP34 USP35 USP36 USP49 USP9Y UST VAC14 VASN VCL VEGFA VIM VKORC1L1 VMO1 VOPP1 VPS26C VSIG4 VSIR VWC2 WASF2 WASHC2A WDFY3 WDR36 WDR37 WDR73 WDR81 WLS WNK2 WNT2B WWP1 XPR1 XYLT1 YAF2 YAP1 YIPF6 YWHAH ZBED4 ZBTB16 ZBTB20 ZBTB4 ZBTB46 ZBTB7A ZBTB7C ZC3H12D ZC3H3 ZCCHC2 ZDHHC14 ZEB1 ZER1 ZFAND4 ZFHX3 ZFP36 ZFP36L1 ZFP36L2 ZFPM2 ZFR ZMIZ1 ZNF10 ZNF117 ZNF154 ZNF189 ZNF217 ZNF236 ZNF24 ZNF251 ZNF26 ZNF273 ZNF274 ZNF280D ZNF281 ZNF334 ZNF354C ZNF385A ZNF385D ZNF423 ZNF436 ZNF441 ZNF496 ZNF516 ZNF521 ZNF532 ZNF558 ZNF559 ZNF585B ZNF586 ZNF611 ZNF618 ZNF627 ZNF630 ZNF664 ZNF689 ZNF704 ZNF717 ZNF740 ZNF76 ZNF761 ZNF765 ZNF793 ZNF804A ZNF879 ZSCAN18 ZSWIM6 ZSWIM9
